Source: Rummagene, which extracts columns of genes from supplementary tables. Genes are given as human symbols even where the study used another organism, and not in the table's order.

Genes (164): A1BG A2M ACTB ACTC1 ADIPOQ AFM AGT AHCY AHSG ALB ALDH1A1 ALDH2 ALDOA AMBP APOA1 APOA2 APOA4 APOB APOC1 APOC2 APOC3 APOC4 APOD APOE APOH APOM ATRN AZGP1 BHMT BLVRB BTD C1QA C1QB C1QC C1R C1S C2 C3 C4BPB C5 C6 C7 C8A C8B C8G C9 CA1 CA2 CAT CCL16 CD44 CD5L CDH5 CEL CFB CFD CFH CFI CFL1 CFP CLEC3B CLU COL1A1 CP CPB2 CPN1 CPN2 CPS1 CRP CTSZ DECR1 ECM1 F10 F12 F13A1 F13B F2 F5 F9 FCN2 FETUB FGA FGB FGG FGL1 FN1 GAPDH GC GLUD1 GPLD1 GSN H2AC14 H2BC3 H4C9 HABP2 HBB HBQ1 HGFAC HP HRG HSPA5 HSPD1 IDH1 IGFALS IGFBP2 ITIH1 ITIH2 ITIH3 ITIH4 JCHAIN KLKB1 KNG1 LBP LDHB LRG1 LTF LUM MASP1 MFAP4 MGAM MST1 PEPD PGAM1 PGK1 PIGR PKIB PLG PLTP PON1 PPBP PPIA PRDX2 PRG4 PROS1 PSMA5 PSMA7 PSMB6 PYGL QSOX1 RBP4 SCN2A SEBOX SELENOP SERPINA1 SERPINA3 SERPINA4 SERPINA5 SERPINA6 SERPINA7 SERPINC1 SERPIND1 SERPINF1 SERPINF2 SERPING1 SHBG TFRC TGFBI THBS1 TLN1 TTR UGDH VCL VWF YWHAZ
Column: 41598_2025_11474_MOESM1_ESM.xlsx-Sheet1-Gene_Name

Paper: PMC12259928
